Paper: PMC3760954
Source: Rummagene, which extracts columns of genes from supplementary tables. Genes are given as human symbols even where the study used another organism, and not in the table's order.

Column: abd-88-0664.nxml--Gene
Caption: growth8. Genotype-phenotype correlations have been documented previously (Romano et al, 2010;Tataglia et al, 2011) (**Chart 1**)  Most frequently used medications and potential interactions with systemic antifungals*PTPN11KRASSOS1RAF1SHOC2NRAS*
Genes (5): SHOC2 RAF1 SOS1 KRAS PTPN11
